Paper: PMC5789885
Gene lists read by software from the paper's tables and supplementary files (Rummagene). Names were converted to human gene symbols, whatever the organism studied; row order is not kept.

Column: 41467_2017_2812_MOESM6_ESM.xls-Supplementary_Data_3-Unnamed_1
Caption: Short-term WNT and BMP stimulation experiments defined pathway-specific target genes in hESCs (Supplementary Data **3**)  Supplementary Data 3
Genes (47): SRCAP, CDX1, PTH1R, GRHL3, EOMES, AXIN2, RUNX1, AGTPBP1, ID3, C4A, DACT1, SP5, SAMD11, TTC13, PCDH11X, NKX3-2, TBXT, C6orf163, CBLN1, GNAI1, GRIP2, LEF1, H2AC6, WIF1, STEAP1, MIXL1, AGR2, CDX2, CTDP1, ARL4A, PRRX2, HAND1, SMAD6, GAD1, NODAL, ID1, TFAP2A, NKD1, FST, PTCHD1, SALL3, VCX2, THBS2, LBH, FGF19, MSX1, RIDA

Column: 41467_2017_2812_MOESM4_ESM.xls-Supplementary_Data_1-Supplementary_Data_1_Non-cardiac_mesoderm_and_endoderm-permissive_differentiation_of_EOMES_KO_hESCs
Caption: the highest expressing sample (“max” = WT in all three cases) is set to **1**  Supplementary Data 1
Genes (289): LY6G6D, IL2RB, IL11RA, NAP1L5, TMEM88, IFIH1, TMEM151A, COMMD3, PCOLCE, JAKMIP2, SFRP2, FLRT3, CSGALNACT1, KCND2, TRIM4, SHE, ADAMTS20, CRTAC1, TSHZ2, CNTFR, PRRX2, TNNT2, ARHGEF3, GNG11, NID2, HOXD10, ZFHX4, SLC39A2, RGS4, SST, ANGPTL2, COL6A2, TMEM132B, CLIP4, TEK, CHCHD2, NCCRP1, NDNF, SERPINE3, C1QTNF5, COL6A3, TMEM200A, RNF112, AFAP1L2, FRZB, KCNK1, CUX1, GFRA3, TMEM100, CAMK2N1, NBPF20, RSPO2, CDH11, HOXA5, RIMS2, RAMP2, ZNF558, PLPP3, BPGM, BAG2, COL6A6, HMGN2, TGFBI, PRND, AKR1B15, RSRP1, DLK2, TSPYL2, RGL1, HOXA9, RHOU, PEG10, PARM1, BCL2, TOGARAM2, MGMT, CD93, ODAD3, NEFM, FOSB, MEOX1, CHSY3, LRFN5, POSTN, CNRIP1, ENPP1, COL15A1, RFLNB, SPON1, AMOT, MSX1, UST, ARAP3, ACKR3, ECSCR, ATP9A, PKP2, PRR16, KISS1, COL14A1, PRPS2, LRRC3B, DIAPH2, CD34, HOXC4, NUDT10, HOXB5, CALCRL, CLDN5, SLIT2, KCNS3, COL1A2, ANXA1, CCDC178, RPS6KA5, PDGFRA, SULF1, JAM2, CTSO, ITGA11, FBN2, PDGFRB, LDOC1, TGFBR3, BEND6, ALCAM, TFPI, TMEFF2, APLP1, COL5A1, HECTD2, DRD2, SLC6A15, ESAM, STC1, TBX2, TCF21, HOXD11, STMN2, NAP1L3, SLN, CDC42EP5, MFAP4, PCDH10, RHOBTB3, LMCD1, SFRP5, FLRT2, WNT2, ABTB3, ATP7B, ANXA8, CDH5, DSEL, DKK2, HOXA13, VIM, PON2, NBPF10, NRP1, LNPEP, STXBP6, ATP8B4, RASIP1, PECAM1, AKAP4, GPC3, TWIST1, BACE2, PCDH18, SYBU, CLDN11, MAP1B, CHGB, NLGN4X, KCTD12, PRRX1, IRX2, HOXC6, CCNE2, MME, LRRC4C, PTGER4, GAS1, COL3A1, ALPK2, CAV1, TENT5A, MEIS2, COL4A5, RSPO3, NPY, S1PR3, GCA, DLK1, GPR183, ENTPD3, LRP4, HLA-B, REN, PCOLCE2, CPE, GPM6B, LBR, PMP22, STARD5, PLAT, H2AC25, ICAM2, NIBAN1, COBLL1, LUM, COLEC12, IGFBP5, TENM4, HS6ST2, GJA4, WIPF1, DCN, ADAMTS1, NRXN2, TAC3, NTRK2, PLAC9, ZNF589, FXYD5, ASIC1, MATN2, LBH, EGFL6, PRPH, SPRR2F, IGFBP3, RGCC, SCRG1, PCDH19, BAALC, TRIM36, AHNAK, ACTA2, GIMAP8, CEMIP, DACH1, EMILIN1, ZNF423, PRSS35, PITX2, LRRC32, COL1A1, XYLT1, HSPA12B, PITX1, OSR1, S1PR5, IFITM1, EPAS1, HOXA10, NELL2, COL5A2, LRRN2, FGF2, CRISPLD2, BMP5, MDK, CXCL14, DSC3, DDR2, OTOL1, LRRN3, ADGRF5, STOX1, COL6A1, CARNS1, ZNF503, HAPLN1, PROS1, BGN, SLC22A3, ALDH1L2, ABCA8, SNAI2, CNTNAP4, PALLD, STRA6, PKIA, SLC40A1, IGDCC4, COL4A6, HAND1
